Paper: PMC11790904
Source: Rummagene, which extracts columns of genes from supplementary tables. Genes are given as human symbols even where the study used another organism, and not in the table's order.

Column: 44318_2024_326_MOESM2_ESM.xlsx-Sheet1-Table_EV1_qPCR_primer_sets_see_Fig_3B
Genes (9): GAPDH TMEM120A TRPA1 TRPC1 TRPC3 TRPC5 TRPC6 TRPV2 TRPV4
